Gene lists read by software from the paper's tables and supplementary files (Rummagene). Names were converted to human gene symbols, whatever the organism studied; row order is not kept.

Genes (733): ABCB6 ABCE1 ABCF2 ABCF3 ABLIM3 ACADM ACADVL ACAT1 ACOX1 ADAR ADSL AGPS AHCY AHNAK AIP AK2 AK3 AK4 AKAP1 AKAP11 AKR1C3 AKT1 ALDH18A1 ALG8 ALPI ALPL ALPP ALYREF AMOTL1 ANKMY2 ANKRD17 ANKRD18A ANXA11 ANXA6 ANXA7 AP1S1 APAF1 APEX1 AQR ARHGAP35 ARIH1 ARMC6 ARSL ASF1A ASH2L ATP5F1C ATP5MK ATP5PO ATR ATRX ATXN10 ATXN2L AURKA BAG2 BCKDHA BCKDHB BCKDK BCLAF3 BDH2 BICD2 BIRC6 BOLA3 BPNT2 BUB1B BZW1 C9orf78 CAD CALD1 CALR CAMK1 CAND1 CAP2 CASK CASKIN2 CAT CAVIN1 CBR1 CBX5 CCAR2 CCDC12 CCT2 CCT5 CDC23 CDC37 CDC42EP4 CDK4 CDKAL1 CENPF CEP131 CEP170 CEP290 CEP43 CETN2 CETN3 CHD1L CHD4 CHID1 CHMP2B CHORDC1 CHP1 CHST14 CIAPIN1 CIRBP CISD1 CISD3 CKAP4 CKMT1A CKS2 CLIP2 CLPB CLU CLUH CNN2 CNN3 CNOT1 CNOT3 COA7 COBL COMTD1 COPB2 COX15 COX16 COX4I1 COX5A COX5B COX7A2L COXFA4 CPS1 CPSF2 CREBBP CRIPT CSK CSNK1A1 CTNNAL1 CTNND1 CTSZ CTU2 CUEDC2 CUL4B CWF19L2 CYP51A1 DAB2IP DAP3 DARS2 DBN1 DBNL DDB1 DDX18 DDX20 DDX23 DDX24 DDX46 DDX5 DDX50 DHFR DHODH DHX29 DHX30 DHX36 DHX37 DHX8 DHX9 DLG5 DMD DNAAF5 DNAJA1 DNAJA2 DNAJA3 DNAJC7 DNM2 DNMT1 DPH5 DRG1 DSP DYNC1I2 DZIP1L EAPP EARS2 EBNA1BP2 ECH1 EDF1 EEF1A2 EEF2 EFTUD2 EGLN1 EHBP1 EHBP1L1 EIF2S3 EIF4G1 EIF5B ELAC2 ELP2 ELP3 ENO3 EPHX2 EPS8L3 ERCC2 ERCC6 ESD ESF1 ESRP2 ETFA EXOC2 FAIM FAM162A FANCI FAR1 FARSB FASTKD4 FEN1 FHL1 FKBP10 FKBP15 FN3K FUS G3BP1 G6PD GADD45GIP1 GALNT1 GALNT7 GATAD2A GATC GCLM GDAP1 GEMIN5 GEMIN6 GFM1 GGH GGT1 GHITM GIGYF2 GINS2 GLB1 GLG1 GLUD1 GNL3 GOLGA2 GOLIM4 GOLM1 GPATCH4 GPHN GPKOW GRPEL1 GRSF1 GSDME GTF2B GTF2I GTF3C4 GTPBP10 GULP1 GYS1 H1-3 H1-4 H1-5 H2BC13 HADH HADHA HARS2 HCCS HCLS1 HDAC1 HDAC2 HDDC3 HDGF HEATR1 HECTD1 HELLS HEXIM1 HLTF HMGN5 HMMR HNRNPF HSD17B4 HSDL1 HSDL2 HSP90AB1 HSPA2 HSPA4 HSPA5 HSPA8 HTATIP2 HTATSF1 HYOU1 IARS1 IDE IDH2 IFI30 IFT140 ILKAP IMMT IMPDH2 INTS3 IPO7 ISCU ISY1 ITPR3 IVD KARS1 KCTD3 KDM1A KDM3B KDM5C KIAA1143 KIF15 KIF21A KNL1 KNSTRN KNTC1 KRT9 KYAT3 LACTB LARP1 LETM1 LIG3 LMCD1 LMNA LONP2 LRP1 LRPAP1 LRPPRC LRRC41 LRRC59 LSM7 LTA4H LUC7L3 LYRM4 MAGEB2 MAOB MAP2K6 MAP7D3 MARCKS MAT2A MATR3 MAZ MBD3 MCCC2 MCM3 MCM4 MCTS1 MDN1 ME3 MED15 MED16 MED7 METTL3 METTL5 MFN1 MGME1 MICU1 MIOS MKI67 MOV10 MPI MRM3 MRPL11 MRPL12 MRPL2 MRPL28 MRPL3 MRPL39 MRPL41 MRPL42 MRPL50 MRPL53 MRPL58 MRPS18A MRPS27 MRPS28 MRPS9 MRRF MT-CO3 MTA2 MTERF3 MTHFD1L MTIF2 MTMR1 MTREX MTUS1 MYBBP1A MYDGF MYO15B NAA10 NDUFA8 NDUFA9 NDUFAF2 NDUFS1 NDUFS2 NDUFS6 NDUFS8 NDUFV1 NDUFV2 NF1 NHERF1 NLE1 NLN NMD3 NMRAL1 NOA1 NOB1 NOL10 NOL9 NOLC1 NONO NOP14 NOP2 NOSIP NOSTRIN NPM1 NRAS NSF NSUN6 NT5C2 NT5DC1 NUDT21 NUDT3 NUDT9 NUMA1 NUP107 NUP133 NUP188 NUP205 NUP58 NUP93 OBI1 OCIAD2 OFD1 OGFOD1 OPA1 ORC2 OSBPL9 OXA1L P4HA1 PA2G4 PAFAH1B1 PAGE1 PAPSS1 PBK PC PCBD1 PCGF1 PCM1 PDE4DIP PDHB PDHX PDIA3 PDIA4 PDLIM7 PDS5A PDS5B PDZK1 PELO PELP1 PES1 PEX5 PFKM PGK1 PHKB PIBF1 PIN4 PIR PKN2 PKP3 PLCG1 PLEC PLGRKT PLXNB2 PMPCA PMPCB PNPLA8 PNPT1 POC5 POLA1 POLD1 POLD3 POLDIP2 POLE POLR1A POLR1B POLR2B POP1 PPA1 PPA2 PPAT PPIE PPIL1 PPIL2 PPL PPP1R13B PPP2CB PPP2R5C PPP6R3 PPT1 PRC1 PRDX3 PRDX6 PREB PREPL PRIM1 PRIM2 PRKCD PRKDC PRMT5 PRMT6 PROCR PRP4K PRPF19 PRPF40A PRPF6 PRPF8 PRPS2 PRRC2C PSMA3 PSMC3 PSMD1 PSMD2 PSME3 PSME3IP1 PTCD1 PTCD3 PTGES2 PUM3 PUS1 PUS7 PWP1 PYCR1 QSOX2 RAB13 RABGAP1 RABGGTB RAD50 RAI14 RANBP2 RBM22 RBM27 RCN1 RDH13 REPS1 RFC1 RHOT2 RIMKLB RIPK2 RNF113A RNF135 RNF141 RPA1 RPAP3 RPIA RPL15 RPL35A RPL7A RPS3 RPS3A RPS6 RRBP1 RRP12 RRP15 RTF2 RTN4 RUVBL1 RUVBL2 RXYLT1 SAPCD2 SART1 SBNO1 SCAF8 SCPEP1 SCRIB SDF4 SDHA SDHAF2 SDHB SEC23B SEC62 SELENBP1 SENP1 SERBP1 SERPINH1 SF3A1 SF3A2 SF3B1 SF3B2 SF3B3 SFXN1 SH2D4A SH3BGRL SHCBP1 SHTN1 SIN3A SKP1 SLC25A10 SLC25A13 SLC25A3 SLC27A4 SLC29A1 SLC35A4 SLIRP SLK SMARCD1 SMARCE1 SMC1A SMC3 SMIM12 SMNDC1 SNRNP200 SNU13 SNX13 SOAT1 SON SORD SPART SPTAN1 SQLE SRPK1 SRRT SSB SSPN STAT3 STEAP3 STRBP STT3B STXBP2 STXBP4 SUCLG2 SULT1A1 SUMO1 SUPT3H SUPT5H SUPT6H SURF6 SYMPK SYNE2 TAOK3 TARS3 TATDN3 TBL3 TCAF1 TCERG1 TECR TENT4B TEX30 THEM4 THOC3 THRAP3 TIMM50 TIMMDC1 TLE3 TM9SF2 TMEM161A TMEM164 TMOD3 TOMM70 TOP1 TOP2A TOP2B TPP2 TPR TPX2 TRAF7 TRAFD1 TRAP1 TRAPPC10 TRIM11 TRIM28 TRIM32 TRIP12 TRNT1 TSR1 TST TTC1 TTC27 TTC3 TTF2 TUBGCP4 TUFM TUT1 TXLNG TXN2 TYMS U2SURP UBAP2 UBE2R2 UBFD1 UBQLN4 UBR5 UCK2 UGGT1 UHRF1 UNG URB2 USP11 USP19 USP28 USP47 USP5 USP8 UTP11 UTP20 VARS1 VASP VCL VCP VGLL4 VPS41 WARS2 WBP4 WDR3 WDR43 WDR44 WDR48 WDR70 WDR75 WNK1 XAB2 XAGE2 XPO5 XRCC5 XRCC6 XRN2 XYLB YBX3 YJU2 YME1L1 YTHDC2 ZC3H7A ZC3HC1 ZFR ZNF22 ZNF512 ZNF638 ZNF706 ZNHIT3 ZRANB2 ZW10
Column: aay4697_Table_S1.xlsx-2_Up-regulated-Unnamed_5
Caption: aay4697_Table_S1.xlsx

Genes (500): AARS1 ABCC4 ABCD3 ACAA2 ACAT2 ACSL3 ACSL4 ACSS2 ACTB ACTG1 ACTN1 ACTN4 ACTR3 ADAR ADI1 AHNAK AHNAK2 AKAP8 AKAP8L AKR1B1 ALDH1B1 ALDH2 ANLN ANXA1 ANXA3 ANXA5 AP1G1 AP2B1 ARHGEF18 ARL8B ARPC5 ARRB2 ASNS ASPH ATAD2 ATF1 ATF7IP ATP2B4 ATR AXL BAIAP2L1 BIN1 BIRC6 BRI3BP C9orf78 CACYBP CAD CADM1 CALCOCO2 CAP1 CAPG CAPN2 CAPNS1 CAPRIN1 CAPZA1 CAPZB CARS1 CASP4 CAVIN1 CBS CCDC50 CCDC6 CCDC88C CCPG1 CCT5 CD44 CD55 CD63 CDA CDC27 CDC42 CDH2 CDK16 CDK5RAP2 CDK6 CEBPZ CENPE CEP43 CEP55 CFDP1 CGAS CHERP CIAPIN1 CIP2A CKAP5 CKB CLIC4 CLIP1 CMPK1 COG3 COL12A1 COMMD9 COPB2 CORO1C CSDE1 CSTB CT55 CTNNAL1 CUL2 CXADR DAGLB DBR1 DCTN1 DDAH1 DDB1 DDX21 DDX42 DDX50 DEK DHCR7 DHRS7 DHTKD1 DIDO1 DIS3L DKC1 DNAJB4 DNAJC2 DNAJC8 DNMT1 DPYSL2 DRG1 DSG2 DST DYNC1H1 ECPAS EEA1 EEF2 EFHD1 EFHD2 EGFR EGLN1 EIF2B1 EIF2S2 EIF5B EMP2 ENY2 EPB41L2 EPPK1 EPS15L1 EPS8L2 ERC1 ERCC6 ERLIN2 ETAA1 EVPL EXOSC10 EXOSC8 EZR FAM111B FAM50A FANCD2 FASTKD4 FDPS FGF2 FHIP2A FIP1L1 FITM2 FLNA FLNB FLOT1 FLOT2 FN3K FOLR1 FRA10AC1 FSCN1 FTH1 FTL GAPVD1 GBF1 GEMIN5 GFPT1 GFUS GGPS1 GLS GMDS GOLGA4 GPR107 GPRC5A GPS1 GPSM2 GTF2E2 GTF2H1 GTPBP10 GTPBP4 H1-0 H1-10 HARS1 HDLBP HEPHL1 HK1 HKDC1 HLA-A HMBS HMGB2 HMGB3 HNRNPUL2 HSD17B4 HSP90B1 HSPA4 HSPA6 HSPA8 HSPA9 HSPH1 HTATIP2 HUWE1 IDH3B IDI1 IFI16 IL18 IL32 ILDR2 INF2 INPPL1 INTS1 IQGAP1 KCNN4 KCTD3 KIF11 KIF5B KTN1 LACTB2 LAMB1 LARP1 LARP7 LARS1 LGALS1 LIMA1 LIMCH1 LMNA LMNB2 LMO7 LNPEP LRP1 LRRC53 LRRFIP1 LRRFIP2 LTV1 LUC7L3 LUZP1 MACF1 MALT1 MAP4 MCAM MED17 MFAP1 MFN2 MICU1 MIS12 MORF4L2 MRPL11 MSH2 MSH6 MTAP MVK MYH14 MYH9 MYL6 MYO1C MYOF NAA25 NAP1L4 NAPA NCBP2 NDUFB7 NEDD4 NHLRC2 NIFK NMI NOC2L NOL10 NOTCH2 NPC2 NUDT12 NUF2 NUP85 NUSAP1 OCIAD2 ODF2 OPTN OSBP PACSIN2 PAFAH1B1 PAIP1 PAPSS2 PARN PARP1 PARP2 PAWR PC PCK2 PCYT1A PDHX PDIA5 PDLIM7 PDS5A PFKFB2 PFKP PFN1 PHF14 PHGDH PI4KA PI4KB PICALM PLCL2 PLEC PLSCR1 PMM2 PNP POLR1E POR PPFIBP1 PPHLN1 PPP1R10 PPP1R12A PPP2R1A PRKCA PRKDC PRPS1 PSAT1 PSIP1 PSMA6 PSMA7 PSPH PTEN PTGES3 PTGR1 PTPN1 PTTG1IP PURA PURB PUS1 PUS7 PYM1 PYROXD1 QKI QPRT QSOX2 RAB32 RABGAP1 RAD50 RAI14 RALY RANBP2 RBM26 RBM28 RBSN RCC2 RCN1 RDH11 REEP3 REXO4 RGS10 RHEB RICTOR RIMOC1 RMDN3 RMND1 RNF14 RNF20 RNF220 RP2 RPF2 RPL23A RPL30 RPL36AL RPL6 RPL7 RPRD1A RPS4Y2 RRBP1 RRP1 RRP12 RSU1 RUFY1 RUFY2 RUVBL2 RXRB S100A10 S100A11 S100A4 S100A6 S100P SART3 SCAF11 SCIN SDCBP SETD3 SF3A3 SF3B2 SFN SGPL1 SGTB SH2D4A SH3GLB2 SHTN1 SLC12A6 SLC25A24 SLC25A4 SLC26A2 SLC27A2 SLC2A1 SLC38A1 SLC38A2 SLC4A7 SLC7A1 SLC7A11 SMC4 SMYD5 SNRPA SNRPG SNX15 SNX5 SNX6 SPAG9 SPCS2 SPECC1 SPECC1L SPR SPTAN1 SQSTM1 SRSF4 SRSF9 SSB SSRP1 STIP1 STMN1 STOM STXBP1 SUPT5H SWAP70 TACC1 TAOK3 TARS1 TAX1BP1 TBC1D2 TCEA1 TES TFRC TGFBR1 THOC7 TIMMDC1 TJP2 TLE4 TLE5 TM7SF3 TMEM106B TMEM259 TMEM43 TMEM97 TNFRSF10A TOP1 TOP2A TOR1A TPD52 TPM1 TPM2 TPM3 TPM4 TRAM1 TRIM16 TRIM44 TRIP10 TRMT6 TSNAX TXLNA TXNRD1 TXNRD2 TYMS UACA UAP1 UBA2 UBA5 UBASH3B UBE2O UBE4A UBLCP1 UBTF UCHL3 UGGT1 URB1 USP5 UTP6 UTRN VAPA VAT1 VCL VIM VIPAS39 VPS28 VRK1 WARS1 WDR76 XPOT YARS1 YKT6 YTHDC1 YWHAZ ZFAND1 ZNF229 ZWILCH
Column: aay4697_Table_S1.xlsx-3_Down-regulated-Unnamed_5
Caption: aay4697_Table_S1.xlsx

Paper: PMC7069697
